Paper: PMC12162024
Gene lists read by software from the paper's tables and supplementary files (Rummagene). Names were converted to human gene symbols, whatever the organism studied; row order is not kept.

Column: mmc1.pdf-0-Gene; mmc3.pdf-18-Gene
Genes (20): CXCL10 EPM2AIP1 NCOA7 SLFN5 ARRDC3 TRIM25 IFIT2 EIF2AK2 IFIT1 SIX3 ZC3HAV1 CD24 DDX3X KLF5 RPL27A TXNIP NT5C3A GAN PAQR5 BIRC3
